Paper: PMC3349724
Gene lists read by software from the paper's tables and supplementary files (Rummagene). Names were converted to human gene symbols, whatever the organism studied; row order is not kept.

Column: pgen.1002667.s009.xlsx-CapH2_Double-Unnamed_1
Caption: presence of dsRNA targeting cap-H2 and then subjected to FISH targeting dodeca (Table 1, **Table S5**)  Cap-H2–independent pairing promoters. Data are presented for the pairing promoters whose RNAi phenotypes were either partially or completely independent of Cap-H2 co-depletion. dsRNA target genes and thier putative human orthologs are noted as well as the percentage of nuclei with a single dodeca FISH signal in the presence and absence of Cap-H2 RNAi.(XLSX)  Click here for additional data file
Genes (18): ANAPC1 ANAPC5 AURKC BPTF CDC16 CDKL4 CIT CTR9 DLGAP5 DYNC1H1 ECT2 GEM INCENP KIF11 MCPH1 PAFAH1B1 SPDL1 TUBB4B
